Gene lists read by software from the paper's tables and supplementary files (Rummagene). Names were converted to human gene symbols, whatever the organism studied; row order is not kept.

Genes (49): PGF, TIMP1, SNCG, RARRES2, ENPP3, PRAP1, GPX3, SPP1, PDK4, TFPI2, TNFRSF12A, TGM2, KRT19, RBP5, DEPP1, COXFA4L2, COL23A1, IGFBP3, PNCK, IFITM3, NNMT, CD24, IGFBP4, ANGPTL4, WFDC2, SLC6A13, TSPAN1, ADIRF, DEFB1, PDZK1IP1, EFNA1, FXYD2, MT1E, TGFBI, SERPINA1, TMEM176A, KRT8, PTN, CRYAB, KRT18, RRAD, C1R, UGT2B7, SERPING1, S100A1, CLU, MYOCOS, MGST1, CXCL14
Column: jitc-13-1-s005.xlsx-Sheet1-Table_S3_Top50_genes_of_each_genesets_according_to_NMF_related_to_Figure_2

Genes (49): GAL3ST1, SERPINA1, LGALS2, GDF15, KRT18, ANGPTL4, CLTRN, RBP5, CXCL14, MIOX, COXFA4L2, SLC17A3, CYB5A, ACSM2A, CRYAB, GPX3, TMEM176B, AGT, NAT8, SMIM24, SPP1, TMEM176A, ANPEP, ADIRF, GSTA2, CD24, KRT8, BBOX1, HILPDA, CLDN4, ANXA4, UGT2B7, SLC3A1, GSTA1, TNFAIP6, AQP1, MIF, FABP3, NNMT, SLC6A13, FXYD2, PDZK1IP1, LRP2, PCSK1N, TSPAN1, RARRES2, SLC22A5, KHK, MGST1
Column: jitc-13-1-s005.xlsx-Sheet1-Unnamed_1

Genes (50): NEDD4L, DEFB1, KRT18, PDE1C, ATP1B1, SOX4, TACSTD2, CAPG, MAGI1, KRT8, CA12, MAL, PDE4D, IGFBP7, BACE2, PCSK1N, ADM, S100A6, WWC1, KRT19, CLDN4, BICC1, CD9, ERBB4, IER3, CLNK, CKB, HES1, CD24, SLC8A1, EFNA5, MECOM, BCAM, NR3C2, CA2, PKHD1, ARHGAP24, GADD45G, TFCP2L1, LNX1, GADD45B, GDF15, ELF3, RASD1, WFDC2, CTSD, CCSER1, LGALS3, COL18A1, FXYD2
Column: jitc-13-1-s005.xlsx-Sheet1-Unnamed_2

Genes (48): FNDC3B, BICC1, AKAP12, SORBS2, ARHGAP42, GLIS3, NCKAP5, LIFR, P3H2, RBPMS, ERRFI1, NFIB, PARD3, WWC1, NEDD4L, FHIT, FGD4, ENPP3, KIAA1217, PCSK6, RFX2, ZBTB20, NLGN1, NHS, SDK1, PCSK5, CNKSR3, KIAA1671, ITSN1, PDZD2, CREB5, PTPRM, PDK4, MGAM, PTPRG, MAST4, PRKD1, PDE4D, COL23A1, SORBS1, SAMD4A, GPC6, PTH2R, PKHD1, ABLIM1, TMTC2, TJP1, DLG2
Column: jitc-13-1-s005.xlsx-Sheet1-Unnamed_3

Genes (49): ANXA4, CKB, ENPP3, VEGFA, TNFAIP6, MDK, ANGPTL4, TMEM176A, NMB, NUPR1, CRYAB, CYB5A, SPP1, LDHA, RHOB, HILPDA, CLU, FSTL3, CCL2, KRT8, ERRFI1, GAPDH, CD24, NDRG1, SGK1, MT1X, SCGN, CA12, SOD2, FTH1, FXYD2, MT1F, DEPP1, RRAD, CCN1, PGF, PNCK, CEBPD, TMEM176B, VIM, EGLN3, IGFBP5, VCAM1, NNMT, PLIN2, TNFRSF12A, COXFA4L2, MIF, RARRES2
Column: jitc-13-1-s005.xlsx-Sheet1-Unnamed_4

Genes (42): LRP2, CD24, MT-CO3, KCNIP4, CXCL14, H4C3, GPHN, CA12, UGT2B7, NDRG1, MT-ND5, C3, MT-ND3, SELENOP, CADM1, MT1G, IGFBP5, RNF152, CTSB, MT-ND4L, FOXO3, GPX3, CCND1, EGR1, MT-ND2, CCSER1, ALDOB, ATP1B1, PDK4, MT-ND1, MT-ND4, RIN2, MT-CO1, MT-CYB, MT-CO2, GPAT3, ABCA1, GLIS3, PCK1, RBM47, MT-ATP6, ERRFI1
Column: jitc-13-1-s005.xlsx-Sheet1-Unnamed_5

Paper: PMC11748785 (part 6 of 6)
